Gene lists read by software from the paper's tables and supplementary files (Rummagene). Names were converted to human gene symbols, whatever the organism studied; row order is not kept.

Genes (6): IL6 PTGS1 PTGS2 TNF NOS2 IL1B
Column: dddt-18-3089.nxml-Table_6-Active_Target; dddt-18-3089.nxml-Table_7-Unnamed_0

Paper: PMC11268870
